Paper: PMC10070242
Source: Rummagene, which extracts columns of genes from supplementary tables. Genes are given as human symbols even where the study used another organism, and not in the table's order.

Column: 41598_2023_32045_MOESM1_ESM.xlsx-Plate_plan-Unnamed_1; 41598_2023_32045_MOESM1_ESM.xlsx-CT_Calculations-Unnamed_0
Caption: gene expression was performed using a customized bovine RT2 Profiler PCR Array (Cat. no. 330**1**)  Supplementary Tables
Genes (60): DNMT3B, ACTA2, IL1B, PRDX6, MMP12, HPGD, TIMP2, IL17A, PLCB2, PTGES2, CXCL11, KISS1, MMP9, IL12A, PTGIS, MMP7, CCL3, PTGS2, HPRT1, CXCL8, PLA2G2A, DES, GNRHR, PTGES3, CXCL10, TIMP1, OSTF1, CXCR3, CX3CL1, CXCL12, TNF, HPGDS, PTGS1, SLC25A16, MGLL, FAAH, ACTB, PRKDC, PTGES, DNMT1, DNMT3A, IL10, CCL4, CCL2, IL1A, IL4, TGFB1, CXCL9, TBP, GAPDH, DAGLA, CXCL3, IFNG, KCTD11, TGFB2, IL6, CXCL5, DNASE1, RAB27A, AHCY

Column: 41598_2023_32045_MOESM1_ESM.xlsx-Plate_plan-Unnamed_3; 41598_2023_32045_MOESM1_ESM.xlsx-Plate_plan-Unnamed_7; 41598_2023_32045_MOESM1_ESM.xlsx-Plate_plan-Unnamed_11; 41598_2023_32045_MOESM1_ESM.xlsx-Plate_plan-Unnamed_15; 41598_2023_32045_MOESM1_ESM.xlsx-Plate_plan-Unnamed_19; and 1 more
Caption: gene expression was performed using a customized bovine RT2 Profiler PCR Array (Cat. no. 330**1**)  Supplementary Tables
Genes (14): HPGDS, KISS1, PLA2G2A, DNMT1, IL4, TGFB2, CX3CL1, MMP9, PRDX6, CCL2, CXCL9, PTGS1, TBP, PTGS2

Column: 41598_2023_32045_MOESM1_ESM.xlsx-Plate_plan-Unnamed_4; 41598_2023_32045_MOESM1_ESM.xlsx-Plate_plan-Unnamed_8; 41598_2023_32045_MOESM1_ESM.xlsx-Plate_plan-Unnamed_12; 41598_2023_32045_MOESM1_ESM.xlsx-Plate_plan-Unnamed_16; 41598_2023_32045_MOESM1_ESM.xlsx-Plate_plan-Unnamed_20; and 1 more
Caption: gene expression was performed using a customized bovine RT2 Profiler PCR Array (Cat. no. 330**1**)  Supplementary Tables
Genes (15): CXCR3, CCL3, HPRT1, IL17A, OSTF1, IL1B, DNMT3A, DAGLA, KCTD11, RAB27A, HPGD, MMP12, IL6, CXCL10, GNRHR

Column: 41598_2023_32045_MOESM1_ESM.xlsx-Plate_plan-Unnamed_5; 41598_2023_32045_MOESM1_ESM.xlsx-Plate_plan-Unnamed_9; 41598_2023_32045_MOESM1_ESM.xlsx-Plate_plan-Unnamed_13; 41598_2023_32045_MOESM1_ESM.xlsx-Plate_plan-Unnamed_17; 41598_2023_32045_MOESM1_ESM.xlsx-Plate_plan-Unnamed_21
Caption: gene expression was performed using a customized bovine RT2 Profiler PCR Array (Cat. no. 330**1**)  Supplementary Tables
Genes (15): IL1A, PTGES, PLCB2, AHCY, DNMT3B, IFNG, GAPDH, TNF, CXCL11, IL12A, TIMP1, MGLL, DES, IL10, CCL4

Column: 41598_2023_32045_MOESM1_ESM.xlsx-Plate_plan-Unnamed_6; 41598_2023_32045_MOESM1_ESM.xlsx-Plate_plan-Unnamed_10; 41598_2023_32045_MOESM1_ESM.xlsx-Plate_plan-Unnamed_14; 41598_2023_32045_MOESM1_ESM.xlsx-Plate_plan-Unnamed_18; 41598_2023_32045_MOESM1_ESM.xlsx-Plate_plan-Unnamed_22
Caption: gene expression was performed using a customized bovine RT2 Profiler PCR Array (Cat. no. 330**1**)  Supplementary Tables
Genes (16): CXCL8, FAAH, PRKDC, MMP7, ACTB, PTGES2, SLC25A16, DNASE1, TIMP2, PTGIS, CXCL5, CXCL12, CXCL3, ACTA2, PTGES3, TGFB1

Column: 41598_2023_32045_MOESM1_ESM.xlsx-Relative_fold-exprsn-Unnamed_0; 41598_2023_32045_MOESM1_ESM.xlsx-Relative_fold-exprsn-Unnamed_11
Caption: gene expression was performed using a customized bovine RT2 Profiler PCR Array (Cat. no. 330**1**)  Supplementary Tables
Genes (55): PLA2G2A, RAB27A, IL6, PLCB2, PTGES3, PRDX6, IL1A, IL1B, CXCL11, PTGIS, DAGLA, KISS1, IL17A, DNMT3A, MMP9, CCL2, HPGD, GNRHR, MMP12, MMP7, IFNG, FAAH, TIMP2, CX3CL1, CXCL5, TIMP1, IL10, CXCL12, MGLL, CXCL10, KCTD11, PTGS1, AHCY, CCL3, PTGES, TGFB1, PTGS2, CXCR3, CCL4, CXCL8, DNASE1, PRKDC, HPGDS, CXCL3, DNMT3B, DES, TGFB2, ACTA2, DNMT1, IL12A, IL4, OSTF1, PTGES2, TNF, CXCL9
